Paper: PMC8449529
Source: Rummagene, which extracts columns of genes from supplementary tables. Genes are given as human symbols even where the study used another organism, and not in the table's order.

Column: peerj-09-12171-s004.xlsx-Yoshihara_Ovarian_UP-Up-regulated_genes_in_Yoshihara_Ovarian_from_the_Oncomine_database
Caption: in Yoshihara Ovarian have been identified to be significantly down-regulated in ovarian cancer tissues (**Table S1**)  Differentially expressed genes  Click here for additional data file
Genes (1060): ABCF3 ABHD11 ABHD17C ABHD3 ABI2 ACOT11 ACOT4 ACP6 ACTL10 ACTR3B ACVR2B ACY1 ADAM28 ADCK5 ADGRG1 ADPRHL1 AGBL5 AGRN AGTRAP AHCY AIFM1 AK8 ALAD ALG10 ALG3 ALKBH4 AMPD3 AMY1C AMY2A AMY2B ANKRD18A ANKRD65 ANKZF1 ANLN ANXA3 AP1G2 AP3M2 APEH APOBEC3B APOBEC3D APOC1 APOOL AQP5 ARHGAP8 ARHGEF16 ARHGEF5 ARK2N ARL17A ARL4C ARRDC1 ASF1B ASPHD1 ASPM ASRGL1 ASS1 ATAD2 ATP1B1 AURKA B3GNT3 B4GALNT4 BATF2 BDH1 BEX2 BHLHE41 BICD1 BIK BIRC5 BLM BMP7 BNIP3 BORA BRAF BRCC3 BRI3BP BRME1 BST2 BUB1B C10orf95 C11orf52 C12orf60 C19orf33 C1GALT1 C1RL C20orf96 C6orf136 C8orf33 CA14 CA8 CADM1 CAPG CAPN1 CAPN13 CAPS CAPSL CARD14 CARD9 CBS CCDC142 CCDC150 CCHCR1 CCL28 CCNB1 CCNB2 CCNE1 CD22 CD24 CD47 CD74 CD82 CDC20 CDC45 CDC6 CDC7 CDCA4 CDCA5 CDCA7 CDCA7L CDCA8 CDH1 CDK1 CDK5 CDKN2A CDKN3 CDS1 CDT1 CELF4 CELSR1 CENPA CENPE CENPF CENPH CENPL CENPM CENPN CENPO CENPU CEP41 CEP72 CFAP251 CFAP70 CFB CHAF1A CHAF1B CHEK2 CHI3L1 CHKA CHML CHMP4C CHODL CHST4 CHST6 CHTF18 CIAO2A CKAP2 CKS2 CLBA1 CLCN2 CLDN23 CLDN3 CLDN4 CLDN7 CLEC18B CLIC3 CMTM7 CMTM8 COL23A1 COL9A2 COMTD1 CORO2A CORT COX15 COX5A COX5B COXFA4L3 CP CPAMD8 CPNE3 CPT2 CRB3 CREB3L4 CSE1L CSNK2A1 CSTF1 CSTF2 CTAGE15 CTSV CXCL10 CXCL13 CXCL9 CXXC5 CXorf38 CYB561 CYBA CYC1 CYP3A5 CYP3A7 CYP4B1 DAPL1 DARS2 DBF4 DBNDD1 DCAF11 DCAF15 DCBLD2 DCLRE1A DCLRE1C DDIAS DDR1 DDX11 DEFB1 DENND2D DERL3 DHCR24 DHCR7 DHRS2 DIP2B DMKN DNAAF11 DNAH7 DNAI4 DNASE1L2 DNMT3A DNMT3B DPCD DPP3 DRC1 DRC10 DRC11 DRC9 DSCC1 DSG2 DSN1 DSP DTL DTNB DTX3L DUS4L DYNC2I2 E2F5 EARS2 EBP ECE2 ECHDC3 ECT2 EDARADD EEF1E1 EFCAB11 EFNA1 EFNA4 EGFL6 EIF4EBP1 ELF3 ELL3 ELMO3 EME1 ENC1 ENO1 EPCAM EPOR EPPK1 EPS8L1 EPS8L2 EPSTI1 ERBB2 ERMP1 ERO1A ERP27 ESPL1 ESRP2 ETV4 EVA1A EVPL EXO1 EXOSC4 EXOSC5 EZH2 EZR F12 FAAH FAAH2 FAAP24 FAM110A FAM174B FAM181A FAM187A FAM199X FAM241B FAM24B FAM91A1 FANCA FANCF FANK1 FARSA FASTKD1 FBXL16 FBXL18 FBXL6 FBXO2 FBXO21 FBXO6 FBXW9 FCGBP FEN1 FGF18 FGFR2 FGFRL1 FIRRM FKBP4 FOLH1 FOLR1 FOLR3 FOXJ1 FRAT2 FUT5 FZD3 FZD5 FZD6 GALE GALNT12 GALNT14 GALNT2 GAPDH GATC GBP5 GCHFR GCNT1 GEMIN7 GET4 GFUS GGH GINS2 GINS3 GJB1 GLS2 GMCL1 GMNN GMPR GMPS GNL3L GOLT1A GPD2 GPI GPR107 GPR160 GPR180 GPRC5C GPRIN2 GPT GPT2 GRAMD1C GRB7 GRHL1 GRHL2 GRHL3 GTF3C2 GTF3C3 H1-2 H1-4 H2AC12 H2AC15 H2AC16 H2AC18 H2AC25 H2AC4 H2AC7 H2AC8 H2AX H2BC11 H2BC12 H2BC13 H2BC14 H2BC15 H2BC17 H2BC26 H2BC3 H2BC5 H2BC9 H3C10 H3C2 H4C11 H4C12 H4C14 H4C15 H4C6 H4C8 HACD3 HAGHL HAUS6 HDGF HDHD3 HGH1 HILPDA HKDC1 HLA-DOB HMBS HMGB2 HMGB3 HOOK1 HOOK2 HOXB8 HPDL HPN HPSE HROB HSD17B1 HSD17B8 HSH2D HTATIP2 IDH2 IDO1 IFI27 IFI30 IFI6 IFT56 IFT70A IGF2BP2 IGF2BP3 IGFBP2 IGSF9 IL1RAP IL20RB IL23A IL4I1 INCENP INHA IQCC ISG15 ISYNA1 ITCH ITGA3 ITGB3BP ITGB7 ITGB8 ITPR3 JPT1 JUP KCNE3 KCNN4 KCTD1 KDF1 KDM4A KHDC4 KIF15 KIF20A KIF22 KIF23 KIF2C KIFC1 KLF5 KLHDC9 KLHL24 KLHL35 KLK1 KLK10 KLK11 KLK5 KLK6 KLK8 KNSTRN KNTC1 KRT15 KRT17 KRT18 KRT19 KRT23 KRT5 KRT8 KRTCAP3 L2HGDH LACTB2 LAD1 LAMB3 LAMC2 LAMP3 LAPTM4B LARGE2 LGR4 LGR6 LIG1 LLGL2 LMAN1 LMLN LMNB1 LMO7 LOC728743 LPAR2 LRFN4 LRP8 LRRC1 LRRC14 LRRC45 LRRC61 LRRC8D LRTOMT LSM4 LSR LY6E LY75 LYPD6 LYPLA1 LYPLA2 MACIR MAD2L1 MAGEF1 MAGIX MAL MANEAL MAP7 MAPK13 MARCKSL1 MAST1 MAT1A MAZ MCCC2 MCM2 MCM4 MCM5 MCM6 MCM7 MCM8 MCM9 MCOLN2 MCRIP2 MDK MECOM MESP1 MEST METTL27 MGAT4B MGME1 MIA2 MICB MIF MIPEP MIS18A MKI67 MLXIPL MMP1 MMP7 MNS1 MOCOS MORN3 MOSPD3 MOV10 MPZL2 MREG MRPL12 MRPL13 MRPL15 MRPL2 MRPL3 MRPS12 MRS2 MSH2 MSH5 MSI2 MST1R MT1F MT3 MTBP MTERF1 MTF2 MTG1 MTIF2 MUC1 MUC20 MX1 MYBL2 MYBPC2 MYBPH MYCBP MYEF2 MYO10 MYO6 MZT2B NAA40 NCAPD2 NCAPG NCAPG2 NCAPH NCBP2 NCOA2 NDC1 NDUFAF6 NDUFS8 NEK11 NFE2L3 NHERF1 NIF3L1 NIPAL3 NIPSNAP1 NME9 NMU NOXA1 NOXO1 NPHP3 NR2C2AP NR2F6 NRTN NSG1 NSUN5 NUDT15 NUDT5 NUDT6 NUDT8 NUF2 NUS1 NUSAP1 OAS1 OAS3 OBSCN OCIAD2 OGFOD2 OIP5 OPLAH OPN3 OR7E24 OR8B8 ORC4 ORC6 OSBP2 OSBPL3 OTUD6B OXLD1 OXNAD1 OXSM P2RY2 P2RY6 PABIR2 PACSIN1 PAFAH1B3 PAICS PAIP1 PAK4 PAM16 PAQR4 PAQR6 PARP1 PARP12 PARPBP PARS2 PASK PAX8 PBX4 PCBD1 PCBD2 PCK2 PCLAF PCNA PDCD2L PDIA4 PDK1 PDXK PDZK1IP1 PECR PEG10 PERP PGAP2 PGK1 PHGDH PHKG2 PIERCE1 PIMREG PKM PKMYT1 PKP2 PKP3 PLA2G12A PLA2G7 PLAAT1 PLAAT4 PLAGL2 PLCXD1 PLEKHB2 PLK4 PLPP2 PLXNB1 PNMA3 PNMA8A POC1A PODXL2 POLA2 POLD1 POU5F1 PPARGC1B PPAT PPFIBP2 PPIF PPL PPM1J PPP1R14C PPP1R16A PPP1R26 PPP1R35 PPP1R9A PRC1 PRELID3B PRIM1 PRKCI PRKCZ PRKX PROM2 PROSER2 PRR7 PRRG4 PRRT3 PRSS2 PRSS21 PRSS22 PRSS8 PRXL2B PSAT1 PSD4 PSENEN PSMG3 PSPH PSRC1 PTER PTGR2 PTGS1 PTPN14 PTPN3 PTPN4 PTPRF PTPRS PTTG1 PTTG2 PUF60 PYCR1 PYCR3 QPRT RAB11FIP4 RAB26 RAB3IP RAB42 RAB6B RAC3 RACGAP1 RAD21 RAD51 RAD54B RAE1 RANBP17 RAP1GAP RASAL1 RASGEF1A RASGRP1 RASSF7 RBKS RBM38 RBM41 RBM47 RCAN3 RCC1 RCC2 RDH13 REC8 RECQL4 REPIN1 RESF1 REST RFC3 RFC4 RFC5 RFWD3 RFXANK RGL3 RHEX RHNO1 RHPN1 RHPN2 RIBC1 RIBC2 RIPK4 RMI1 RMI2 RMND5A RNASEH2A RNASET2 RNFT2 RORC RPA3 RPL39L RPUSD3 RRAGD RRM2 RSPH14 RSRP1 RTKN RTL10 RTN4R RTP4 RUVBL1 S100A2 SAC3D1 SARS2 SCD SCG5 SCGB1D1 SCGB1D2 SCGB2A1 SCNN1A SCRIB SDC1 SDSL SEC14L4 SERPINA5 SETDB1 SEZ6L2 SFN SFT2D3 SFXN1 SGO2 SGPL1 SH2D3A SH2D4A SH3RF2 SH3YL1 SHMT1 SHMT2 SHTN1 SIGLEC15 SINHCAF SKAP1 SLAIN1 SLAMF8 SLC12A8 SLC13A5 SLC16A3 SLC16A5 SLC16A6 SLC25A10 SLC25A16 SLC25A24 SLC25A29 SLC25A40 SLC2A1 SLC2A11 SLC2A5 SLC33A2 SLC35F2 SLC35F3 SLC37A4 SLC39A10 SLC39A4 SLC4A11 SLC52A3 SLC67A1 SLC9A7 SLPI SLX1A SMARCC1 SMC2 SMC5 SMCO2 SMPD2 SMPDL3B SORD SORL1 SORT1 SOX9 SP1 SPA17 SPAG4 SPAG5 SPAG8 SPDEF SPDL1 SPICE1 SPINT2 SPIRE2 SPOCK2 SPP1 SPSB2 SPTBN2 SQLE SRPK1 SSC4D ST14 ST3GAL6 ST6GALNAC1 ST6GALNAC2 STAG3 STAP2 STAT1 STEAP3 STMN1 STOX1 STRA6 STRBP STRC STXBP2 STXBP6 STYXL1 SUSD3 SWSAP1 SYK SYNGR3 SYT17 SYTL1 TACC3 TACSTD2 TAF4 TAPBPL TARBP2 TARS2 TAS2R10 TBC1D31 TBC1D7 TBL1XR1 TCF7 TDP1 TEDC2 TEKT2 TERT TFDP2 TFF2 TGM1 TGOLN2 THEM6 THOC3 TIGD5 TIMCC TIMELESS TK1 TLCD1 TLE6 TM7SF2 TMC4 TMC6 TMCO6 TMEM102 TMEM125 TMEM132A TMEM139 TMEM177 TMEM209 TMEM223 TMEM254 TMEM33 TMEM38A TMEM41A TMEM61 TMEM68 TMEM69 TMEM79 TMEM92 TMPO TMPRSS4 TMTC4 TNFSF10 TNNI3 TOM1L1 TOP6BL TOPBP1 TPD52 TPD52L1 TPI1 TRAIP TRIB3 TRIM14 TRIM17 TRIM52 TRIP13 TROAP TSGA10 TSPAN1 TST TSTD1 TTC12 TTF2 TXK TYMS TYSND1 UBD UBE2C UBE2T UBFD1 UBXN10 UCP2 UGT2B10 UHRF1 UMPS UNC93B1 UNG UPK3B USP18 USP28 USP54 USP6NL VAMP8 VAV3 VCX2 VEGFA VMA21 WDHD1 WDR54 WDR62 WDR91 WNT10A XAGE5 XPO1 XPR1 YARS2 YBX2 YPEL1 ZBED8L ZC2HC1C ZDHHC12 ZDHHC13 ZDHHC16 ZDHHC20 ZDHHC21 ZDHHC23 ZMYM3 ZMYND10 ZMYND12 ZMYND8 ZNF107 ZNF117 ZNF138 ZNF165 ZNF208 ZNF217 ZNF239 ZNF250 ZNF273 ZNF3 ZNF320 ZNF429 ZNF43 ZNF430 ZNF440 ZNF485 ZNF486 ZNF493 ZNF506 ZNF512B ZNF518A ZNF544 ZNF550 ZNF572 ZNF587 ZNF627 ZNF664 ZNF675 ZNF678 ZNF681 ZNF691 ZNF707 ZNF714 ZNF782 ZNF786 ZNF816 ZNF839 ZNF85 ZNF91 ZNHIT2 ZSCAN16 ZXDC

Column: peerj-09-12171-s004.xlsx-Bonome_Ovarian_UP-Up-regulated_genes_in_Bonome_Ovarian_from_the_Oncomine_database
Caption: in Yoshihara Ovarian have been identified to be significantly down-regulated in ovarian cancer tissues (**Table S1**)  Differentially expressed genes  Click here for additional data file
Genes (210): ABHD11 ACTB ACTN1 ACTN4 ADGRG1 ADRM1 AGRN APOE ARF5 ARID1A ARPC4-TTLL3 ASS1 ATP2A2 ATP5MC3 ATP5PD BANF1 BBLN BCAM BCL2L2-PABPN1 BGN BIK BIRC5 BOLA2B BTG3 CALR CCNE1 CD24 CD74 CDC20 CDC42BPB CDK1 CDK16 CDKN2A CKS1B CKS2 CLDN10 CLDN3 CLDN4 CLDN7 CLPTM1 CLU CNOT3 COL18A1 COL1A1 COL4A1 COL4A2 COL6A2 COMP COPE COPG1 COX7B CP CRABP2 CRIP2 CXCR4 DDA1 DEFB1 EIF4G1 EIF5A ELF3 ELOB ENO1 EPCAM EPHX1 FASN FKBP8 FLNA FOLR1 FOSB FOXM1 FXYD3 GALNT6 GANAB GINS1 GLDC GRINA GSTP1 H1-2 H2AC18 H2AC19 H2AX H2BC12L HGS HMGA1 HSF1 HSPD1 HSPG2 HYOU1 IDH2 IFI27 IFI6 IGFBP2 IGK IL32 INAVA INHBB INS-IGF2 INTS3 ISG15 JPT1 JUNB JUND JUP KDELR1 KLHDC3 KLK6 KLK8 KRT17 LAMP1 LCN2 LSM4 LSR LYPD1 MAL MAZ MDK MECOM MFAP2 MMP11 MMP7 MRPL2 MRPS12 MT1X MTHFD2 MUC1 NDUFB7 NDUFV2 NEK2 NOTCH3 NT5DC2 NUCB1 P4HB PAX8 PCLAF PDLIM7 PEA15 PFKP PFN1 PKM PNN POLR2I PPDPF PRAME PRKCSH PRKDC PRMT1 PRSS8 PTTG1 PUF60 RACGAP1 RBBP4 RFXANK RGCC RGS1 RHOB RPL36A-HNRNPH2 RPL37A RPL38 RPN1 RPS7 S100A1 S100A11 S100A13 S100A2 S100A4 S100A6 SCGB1D2 SCGB2A1 SETSIP SIVA1 SLC39A4 SLC4A5 SLC52A2 SLC75A1 SNRPE SORT1 SOX17 SOX9 SPON1 SST STIP1 SUB1 SYNGR2 TAGLN TAGLN2 THBS1 TMED2 TNNT1 TOP2A TPX2 TRIM28 TRIP13 TTK TUBA1B TUBA1C TUBA4A TUBB UBE2C UBE2S UCP2 UQCRQ VCAN VTCN1 VWA1 WFDC2 YWHAE YWHAZ ZFP36L1 ZNF593 ZYX

Column: peerj-09-12171-s004.xlsx-Yoshihara_Ovarian_DOWN-Down-regulated_genes_in_Yoshihara_Ovarian_from_the_Oncomine_database
Caption: in Yoshihara Ovarian have been identified to be significantly down-regulated in ovarian cancer tissues (**Table S1**)  Differentially expressed genes  Click here for additional data file
Genes (620): A2M ABCG2 ABLIM3 ABR ACKR3 ACTA2 ACTG2 ACTN1 ACVRL1 ADAM19 ADAM33 ADAMTS1 ADAMTS5 ADCY4 ADGRA2 ADGRE5 ADGRF5 ADIRF AEBP1 AKR1C3 ALDH1A1 ALDH1B1 ANG ANGPTL2 ANKRD35 ANO1 ANTXR2 ANXA6 AOC3 AP1S2 APBB1 APOD APOLD1 AQP1 ARHGAP10 ARHGEF25 ARID5B ASB2 ASGR1 ATL1 ATP10D ATP1B3 ATP8B2 AXL BAG2 BAG3 BAHCC1 BAMBI BATF3 BDKRB2 BEGAIN BMERB1 BMP2 BOC BTG2 C1QTNF2 C1QTNF5 C1R C1S C7 CAB39L CACNA1C CACNA1H CALD1 CAMK1 CAMK2N1 CAV1 CAV2 CAVIN1 CAVIN3 CBX7 CCDC102B CCDC107 CCDC3 CCDC80 CCIN CCL19 CCL2 CCL21 CCL8 CCN1 CCN2 CCN5 CCND2 CCSER2 CD248 CD44 CD69 CDC42EP2 CDC42EP3 CDKN1A CELF2 CFD CFH CFHR3 CFL2 CFP CGNL1 CHRD CLDN5 CLEC14A CLEC1A CLEC3B CLIP3 CNKSR3 CNN1 CNRIP1 CNTNAP1 COL15A1 COL16A1 COL1A2 COL3A1 COL4A2 COL5A2 COL6A1 COL6A2 COL6A3 COLGALT2 COX7A1 CPE CPNE5 CPQ CPXM2 CREM CRIM1 CRLF1 CRTAP CRYAB CSF3 CSGALNACT1 CSPG4 CSRNP1 CSRP1 CTSK CXCL1 CXCL12 CXCL2 CXCL3 CYBRD1 DAB2 DACT1 DACT3 DCHS1 DCN DCUN1D3 DENND2A DES DIPK2B DKK3 DLC1 DLG4 DLL1 DMPK DNAJB4 DNAJB5 DOCK11 DPT DSTN DUSP1 DUSP26 DUSP5 DUSP8 DYSF ECSCR EFS EGFL7 EGR1 EGR2 ELL2 EMCN EMILIN1 EMP1 EMP3 ENPEP ENPP2 EPAS1 EPB41L3 EPS8 ERG ERRFI1 ESAM ETS2 F10 FAM110D FAM241A FAP FAXDC2 FBLN1 FBLN2 FBLN5 FBN1 FBXL7 FCN1 FERMT2 FEZ1 FGF13 FGF7 FGL2 FGR FHL1 FIBIN FILIP1L FLNA FLNC FMOD FOLR2 FOS FOSB FOSL2 FOXC1 FOXN3 FPR1 FRY FRZB FSTL1 FSTL3 FXYD6 FYCO1 G0S2 GABARAPL1 GADD45B GADD45G GALNT16 GALNT18 GAS1 GASK1B GATA6 GDPD5 GEM GFPT2 GGTA1 GIMAP1 GIMAP4 GIMAP5 GIMAP6 GIMAP8 GJA4 GJB3 GJC2 GLIPR1 GLIPR2 GLT8D2 GNG11 GNG12 GPER1 GPIHBP1 GPNMB GPR161 GPR183 GPR4 GPRASP1 GPRASP2 GRK5 GSDME GSN GSTM5 GUCY1A1 GULP1 GYPC HABP4 HBA1 HBA2 HBB HBEGF HBM HBQ1 HEG1 HEPH HEYL HGF HIC1 HIGD1B HLX HMCN2 HOPX HPGDS HSPA1A HSPA2 HSPB2 HTRA3 ICAM1 ICAM2 ID2 ID3 IER2 IER3 IGF1 IGFBP4 IGFBP5 IGFBP6 IGFBP7 IL34 IL3RA IL4R ILK INPP1 INPP4B IRAG1 ISLR ITGA1 ITGA11 ITGA5 ITGA7 ITGB1BP2 ITIH5 ITM2A ITPR1 JAM2 JUN JUNB JUND KANK2 KANK3 KCNJ8 KCNK6 KCNMB1 KIAA0513 KLF10 KLF2 KLF4 KLF6 KLF9 LAMA4 LAMB1 LATS2 LAYN LGI4 LHFPL6 LHX6 LILRB2 LIMA1 LIMS2 LMCD1 LMO2 LMOD1 LOC102724428 LPP LTBP1 LTBP4 LUM LYNX1 LZTS1 MAF MAFF MAN1C1 MAOA MAOB MAP1A MAP3K7CL MAP3K8 MAPK11 MAPK12 MARCHF3 MARVELD1 MASP1 MATN2 MCAM MCF2L MEF2C MEIS2 MFAP4 MFRP MGP MICAL1 MMP19 MMP23B MMP28 MPRIP MRAS MRGPRF MSC MT1M MTURN MXRA8 MYADM MYC MYH3 MYL9 MYOM1 NACAD NAMPT NAV1 NBL1 NDN NDRG2 NEDD9 NEFM NES NEXN NFATC1 NFIA NFIL3 NFKBIZ NGFR NIBAN1 NLRP1 NLRP3 NNMT NOSTRIN NOTCH4 NPNT NPY4R NR2F1 NR3C2 NR4A1 NR4A2 NRN1 NRP2 NTRK2 NUAK1 OLFML2B OLFML3 OSR1 P3H3 PADI4 PALLD PALMD PAPSS2 PCDH12 PCDH17 PCDH18 PCOLCE PCP4 PDE2A PDE4B PDGFA PDGFRB PDGFRL PDLIM2 PDLIM3 PDLIM5 PDLIM7 PDS5B PECAM1 PER1 PHLDA1 PHLDB2 PI16 PIEZO2 PIK3R3 PIM1 PIP4P2 PKIG PLA2G4C PLA2G5 PLAGL1 PLPP1 PLPP3 PLPP7 PLS3 PLSCR4 PLVAP PLXDC1 PMP22 POPDC2 POU6F1 PPM1K PPP1R14A PPP1R15A PRELP PRKCH PRKD1 PROCR PRPH PRRT2 PTGER4 PTH1R PTN PTPRB RAB23 RAMP1 RAMP2 RASD1 RASIP1 RASSF2 RBP7 RBPMS RCAN1 RCSD1 RECK RFX2 RGCC RGMA RGS16 RGS2 RGS5 RND3 RNF122 ROBO4 ROR2 RRAD RUNX1T1 S100A8 S1PR1 S1PR4 SACS SAMD4A SBDS SCARF2 SCHIP1 SDC2 SELENOM SEMA6A SERP2 SERPINF1 SERTAD1 SETBP1 SFRP1 SFRP4 SGCA SGCE SGK1 SH2D3C SH3D19 SH3PXD2A SIK1 SLC12A5 SLC16A2 SLC19A2 SLC22A17 SLC24A3 SLC47A1 SLCO2A1 SLIT2 SLIT3 SLMAP SMARCA2 SMOC2 SMTN SNAI1 SNAI2 SNCA SNPH SNRK SOBP SOCS2 SOCS3 SOD3 SORBS2 SOX8 SPARC SPARCL1 SPART SPATA3 SPHK1 SPON2 SRGN STARD13 STBD1 STK26 STOM STX12 STX2 SULF1 SULF2 SVIL SYNC SYNE1 SYNE3 SYNPO TACC1 TAGLN TAMALIN TBX1 TBX3 TBXA2R TCEAL1 TCEAL2 TCEAL4 TCEAL5 TCF4 TEK TFF3 TFPI TGFB3 TGFBR2 TGFBR3 THBD THBS2 THY1 TIMP3 TIPARP TLE2 TMEM158 TMEM200A TMEM204 TMEM47 TMEM59L TMEM71 TMEM88 TNC TNFAIP3 TNS1 TNS2 TNXB TPM1 TPM2 TPSAB1 TRPV2 TSHZ3 TSPAN5 TSPYL2 TUBB2A TUBB6 TWIST1 VEGFC VENTX VIM VSIR VWF WFDC1 YPEL4 ZBTB16 ZCCHC24 ZDHHC14 ZEB2 ZFP36 ZNF331 ZNF385B ZNF521

Column: peerj-09-12171-s004.xlsx-Bonome_Ovarian_DOWN-Down-regulated_genes_in_Bonome_Ovarian_from_the_Oncomine_database
Caption: in Yoshihara Ovarian have been identified to be significantly down-regulated in ovarian cancer tissues (**Table S1**)  Differentially expressed genes  Click here for additional data file
Genes (519): ABCA8 ACP3 ACSL1 ACSL3 ADAM9 ADAMTS3 ADGRG6 ADH1B ADH5 ADO AFF1 AKAP7 AKT3 ALDH1A1 ALDH1A3 ALDH3A2 ALDH6A1 AMIGO2 AMMECR1 ANK3 ANKRA2 ANOS1 ANXA3 ANXA4 ANXA8L1 AOX1 AQP9 ARAP2 ARFIP1 ARHGAP44 ARHGAP6 ARHGEF10 ARMC8 ARMCX1 ASAH1 ASPH ATF1 ATG5 ATMIN ATP10D ATP2C1 ATP8A1 ATXN1 BAMBI BCHE BCL2 BDH2 BICC1 BLTP3B BNC1 BPTF BTAF1 C3 CADPS2 CALB2 CALD1 CAST CAV1 CAV2 CBX7 CCNG2 CDC14B CDC42BPA CDC42EP3 CDKN1B CDV3 CELF2 CETN3 CFH CFHR1 CFI CHGB CHMP2B CHMP5 CHN2 CHRDL1 CHST15 CIRBP CLDN15 CLEC4M CLIC5 CLK1 COBLL1 COL4A5 COLEC12 COMMD3-BMI1 CPE CPVL CREBL2 CSGALNACT1 CSGALNACT2 CSTA CSTF2T CUX1 CYB5A CYP39A1 DAAM1 DAPK1 DCN DCUN1D4 DDHD2 DDX17 DHRS7 DHX29 DICER1 DIRAS3 DLG5 DMD DMXL1 DNAJB9 DOCK4 DPP4 DPY19L1 DPYD DPYSL2 DSC3 DSE DST ECI2 ECM2 ECPAS EFEMP1 EFHC1 EHBP1 EID1 EIF4B EIF5 ELOVL5 EPB41L4B EPCIP EPS15 EPS8 ETS2 EZR FAM120A FAM13A FAM13B FAS FAT1 FBXL5 FBXO3 FBXO9 FBXW2 FEM1B FERMT2 FEZ2 FGF13 FGF9 FHL1 FKBP11 FLRT3 FNDC3A FRMD4B FRY FYCO1 FZD1 FZD7 GALC GALNT11 GALNT12 GAS1 GATA6 GCA GCOM1 GET1 GFPT2 GHR GJA1 GLS GNG11 GPM6A GPR137B GPRASP1 GRAMD1C GRB10 GREB1 GSAP GSDME GSPT2 HAS1 HBA2 HBB HBG2 HDAC4 HEBP1 HEG1 HERC1 HERC2 HMGCR HNMT HNRNPA3 HNRNPD HNRNPDL HOXC6 HP HPR HS2ST1 HSD17B11 HSD17B2 HSD17B4 HSD17B6 HSPA2 HTATSF1 IBTK ID4 IFI16 IGFBP6 IL18 IL1R1 IL6ST IMPA1 ING3 IQGAP1 IRS1 ISCA1 ISOC1 ITGAM KAT2B KDR KIDINS220 KLF10 KLF4 LAMA4 LAMB1 LAMP2 LANCL1 LEPROT LGALS2 LGALS8 LHX2 LIPA LOC728392 LUC7L3 LXN LY75-CD302 LYZ MAF MAN1A1 MAOA MAP3K5 MAP3K8 MARCO MARF1 MARK3 MBP MDFIC ME1 MED13 MEF2C MEIS2 MEOX2 MET MFF MICA MNDA MPDZ MS4A4A MST1 MTUS1 MYRF N4BP2L1 N4BP2L2 NAP1L3 NBEA NBR1 NCOA4 NDN NDNF NDUFA5 NEFH NEK7 NELL2 NFIB NFYB NKX3-1 NLGN4X NOAZFP NPEPPS NPTN NPY1R NR2F1 NR2F2 NR3C1 NRXN3 NSG1 NT5C1B-RDH14 NT5E OAT OGN OGT OLFML1 OSBPL1A OSTM1 PAFAH1B1 PAPSS2 PARVA PAXBP1 PCDH9 PCF11 PCMT1 PCOLCE2 PDE8B PDGFC PDGFD PDGFRA PDLIM5 PDPN PDZD2 PEG3 PER2 PGRMC2 PHACTR2 PHF3 PHKB PHLPP2 PICALM PIK3R1 PIP5K1B PITPNC1 PJA2 PKD2 PKN2 PLA2G4A PLCB1 PLCE1 PLCL2 PLIN2 PLPP1 PLSCR4 PMP22 PNISR PNMA1 PNMA8A PNRC2 PODXL PPP2R5C PPWD1 PREPL PRG4 PRKAR1A PRKAR2B PRKCA PRNP PROCR PROS1 PSD3 PTCH1 PTGDR PTGER3 PTGER4 PTGIS PTP4A2 PTPN13 PTPRC PTPRZ1 PURA QKI RAB11FIP2 RAB38 RABGAP1 RABGAP1L RALGAPA1 RAP2C RAPGEF2 RARRES1 RASA1 RBL2 RBM25 RCHY1 RDX RECK REEP1 RETREG1 RGL1 RGS4 RHOT1 RIPOR2 RNASE4 RNF103-CHMP3 RNF128 RNF38 ROCK1 RRAS2 RSRP1 RTN1 RTN4 RUBCNL RUFY3 RUNX1T1 RXYLT1 S100A8 S100PBP SACM1L SAP18 SARAF SCAMP1 SCG5 SCP2 SDC2 SDCBP SEC24B SECISBP2 SEH1L SEL1L3 SEMA3C SEMA5A SEPTIN10 SERINC1 SERPINB9 SFPQ SFRP1 SGCG SH3BGRL SH3BP5 SH3GLB1 SHTN1 SIRPA SLC16A1 SLC25A36 SLC30A5 SLC31A2 SLC39A6 SLC39A8 SLC46A3 SLC4A4 SLC7A8 SLK SLTM SMAD2 SMARCA2 SNCA SNCAIP SNX1 SNX7 SOBP SPAG9 SPOCK1 ST3GAL5 STK26 SULF1 SUN1 SVEP1 SYPL1 TACC1 TARDBP TASOR TBC1D4 TBC1D9 TCEAL2 TCF21 TCF4 TDP2 TFPI TFPI2 TGFBR2 THBD THOC2 TIAM1 TJP2 TLE4 TMEM255A TMEM50A TMT1A TMX4 TNFAIP8 TNFRSF10B TNKS TNPO1 TNXB TOB1 TOGARAM1 TPBG TPD52L1 TPP1 TRA2A TRAF5 TRAK2 TRIM2 TRMT1L TRPC1 TSPAN13 TSPAN5 TSPAN8 TSPYL1 TTC28 TVP23B TXNDC15 TXNIP UBA3 UBE2I UBL3 UFSP2 UPK1B UPK3B USP12 VLDLR VPS13C WASF3 WDFY3 WDR44 WLS WNT2B WNT5A WSB1 WT1 YTHDC2 ZBED5 ZBTB1 ZBTB18 ZBTB20 ZCCHC8 ZDHHC17 ZFPM2 ZKSCAN7 ZNF112 ZNF23 ZNF395 ZNF45 ZNF573

Column: peerj-09-12171-s005.xlsx-m6A_target_genes-Supplementary_Table_S2_The_m6A_target_genes_of_ovarian_cancer_acquired_from_the_RMVar_database
Caption: m6A target genes of ovarian cancer acquired from the RMVar database were shown in **Table S2**  The m6A target genes of ovarian cancer acquired from the RMVar database  Click here for additional data file
Genes (754): AARS1 ABHD15 ABL2 ABTB2 ABTB3 ACBD3 ACIN1 ACTB ACTG1 ACTR1A ACVR2B ADAM10 ADCK2 ADCY9 AFF1 AGPAT4 AGTPBP1 AHNAK AK2 AKAP12 AKAP13 AKAP6 AKAP8L AKAP9 AKT3 ALCAM ALDH1B1 ANKHD1 ANKLE2 ANKRD11 ANKRD26 AOC2 AOPEP AP3B1 AP3M1 APC APEX1 APOB ARF6 ARFIP1 ARHGAP35 ARHGEF28 ARID1B ARID4B ARLN ASH1L ASPH ASXL1 ATAD2 ATG9A ATMIN ATRX ATXN2 ATXN2L AUNIP AVL9 B3GAT3 BAMBI BAZ1B BCL2L1 BCL7B BCLAF1 BCOR BCORL1 BECN1 BEX1 BICD2 BIRC3 BLTP2 BLTP3A BOD1 BOD1L1 BOLA3 BPNT2 BRD9 BSDC1 BSN BTBD1 C11orf24 C3orf62 C8orf76 CABIN1 CACHD1 CAMK2D CAMK2N1 CAMKV CANT1 CAP2 CBFA2T2 CCDC120 CCDC51 CCDC71 CCDC88C CCNJ CCNT2 CCT4 CD163 CD2BP2 CDC42EP3 CDC7 CDCA4 CDCP1 CDK12 CDK5RAP2 CDS1 CEBPZ CEPT1 CFAP44 CFL1 CHD6 CHD7 CHD8 CHRAC1 CHST15 CHST2 CKAP5 CLCN5 CLTC CMC4 CNTNAP4 COL6A3 COLGALT2 COPS2 COQ8A CPNE1 CPNE8 CPS1 CPSF3 CRIM1 CRTC3 CSE1L CSNK1D CSNK1G2 CSRNP1 CTNNA1 CTR9 CUL4A CYLD CYTH3 DAB1 DCAF11 DCAF7 DCP1B DCTN2 DDB1 DDX23 DDX5 DDX59 DEPDC1B DHTKD1 DHX37 DHX38 DISP1 DNAJB5 DNAJC1 DNAJC14 DNTTIP2 DOK2 DOP1A DPCD DPP8 DRC4 DSC2 DSG2 DSTN DTX3L DUSP16 DYNC1H1 DYNC1LI2 DYNLL2 DYRK3 EAF1 EARS2 EDEM3 EEF1B2 EEF2 EFL1 EHBP1 EIF4A1 EIF4E3 EIF4G2 ELAC2 EML4 EPB41L3 EPC2 ERCC4 ERCC5 ERRFI1 EWSR1 EXO1 EXOC7 EXOC8 EXTL2 FAM171A1 FAM171B FAM20C FAM217B FAM234A FAM81A FAM89A FASTKD3 FAT1 FAT2 FBXL18 FBXL5 FBXO11 FBXO8 FEM1A FGD1 FHIP1B FKBP10 FMNL2 FMNL3 FOXM1 FOXP2 FYN GAD1 GALM GAPVD1 GARRE1 GART GAS7 GATAD1 GCLM GCN1 GIGYF1 GLE1 GLG1 GLMP GLRX3 GLUD1 GNAI2 GNAL GOLGA5 GOLGB1 GPN1 GPRASP1 GPRASP2 GPRC5B GPRIN3 GRB10 GRIPAP1 GSTK1 GTF2H1 H3-3B H3C12 HADHA HBS1L HCFC1 HDAC1 HDHD5 HEBP1 HELQ HGSNAT HIF1A HINT3 HIPK2 HIRIP3 HIVEP1 HLCS HMGN5 HMMR HMOX2 HNRNPC HOXA7 HOXB9 HPD HPS6 HSP90AB1 IBTK IER5 IFT57 IGF1R IKZF2 IKZF5 IL7R INPP5K IRF4 IRS1 IRS4 ITM2B JAGN1 JUN KAT6B KBTBD6 KBTBD8 KCTD1 KDM5A KDM5C KIAA1328 KIF24 KLC2 KLHL23 KLHL28 KLHL9 KLK7 KMT2B KTN1 KYAT3 L3MBTL2 LACC1 LAMTOR4 LARP6 LATS1 LGALS3BP LINS1 LIPH LMO7 LPAR1 LRIF1 LRP12 LRP5 LRRFIP2 LSG1 LUZP1 LYPD1 LZTR1 MACIR MAGI3 MAN1A2 MAPK8IP1 MASTL MB21D2 MBNL2 MCCC1 MCM3AP MCOLN3 MDC1 MEA1 MECP2 MED13 MED16 MED23 MED26 METRN MFAP3 MFAP3L MGA MICA MID1 MKI67 MKNK2 MKRN2 MLLT10 MLX MMP24OS MON1B MORC3 MOSPD2 MPG MRFAP1 MRPL20 MRPL40 MRPS2 MRPS5 MSH6 MSL1 MSL2 MSMO1 MTF1 MTMR14 MTR MTX2 MUL1 MYEOV N4BP2 N4BP2L2 NAA10 NAA20 NAB2 NACC1 NAGPA NBDY NCAPG NCAPH2 NCOA4 NCOA6 NDUFA12 NDUFB5 NDUFV3 NELFB NEU1 NFRKB NIF3L1 NIN NIPA2 NIPSNAP1 NKX2-5 NME1 NME2 NNT NOL8 NOMO1 NRP1 NSD1 NSD3 NSG1 NTHL1 NTMT1 NUCKS1 NUDT1 NUDT3 NUDT6 NUFIP2 NUMA1 NUP153 NUP42 NUP43 NXF1 ODC1 OIP5 OXSM P4HA1 PABPC4 PALB2 PAPOLA PASK PAXBP1 PBX1 PCBP1 PCBP4 PCCB PCDH19 PCDH20 PCDH9 PCF11 PCGF6 PCLO PCNX1 PCNX2 PCNX4 PCSK6 PDE4DIP PDGFRA PDIA6 PDXDC1 PEX1 PFAS PHF10 PHF8 PHLDB2 PI4KB PITPNM2 PJA2 PKD2 PKHD1 PLD1 PLOD1 PLXNA2 PMPCA PNMA2 PNN PNRC1 POGK POGLUT3 POLA1 POLD3 POLDIP2 POLR2D POU3F2 PPL PPP1CC PPP1R15B PPP1R7 PPP1R8 PPP2R3A PRKAA2 PROK2 PRRC1 PRUNE1 PSAP PSD3 PSEN1 PSENEN PSIP1 PSMB2 PSMC3 PSMD4 PSMG3 PSPH PTCD1 PTEN PTK2 PTPN1 PTPRF PXMP4 PYGO1 QSOX1 R3HDM2 RABGEF1 RACK1 RAD23A RAD23B RADX RAPGEF6 RASA2 RAVER2 RBBP6 RBM27 RCL1 RECQL RECQL5 REST RFXANK RGL2 RGS20 RHOD RIC8B RNF103 RNF128 RNF213 RNF6 ROMO1 RPL23 RPL36 RPL7 RPS24 RRBP1 RRN3 RRP1B RSBN1L RSF1 RUFY1 RUSF1 RWDD3 SCAMP3 SDC1 SEC14L1 SELENOF SEMA6D SERPINI1 SESN1 SETDB1 SETX SF3B3 SGK2 SH3BP4 SH3PXD2A SIAH2 SIMC1 SIPA1L1 SIPA1L2 SKIC2 SLC16A14 SLC1A3 SLC1A4 SLC20A1 SLC25A13 SLC25A3 SLC26A11 SLC31A2 SLC35B1 SLC38A2 SLC5A6 SLC67A2 SLC6A15 SLCO4A1 SLF1 SLFN11 SLITRK3 SLITRK5 SMAD1 SMAD4 SMARCA5 SMARCAL1 SMARCC2 SMCR8 SMOC1 SMYD5 SNRNP200 SNX15 SNX18 SOD2 SPAST SPEN SPG11 SPRY2 SPTBN1 SRCAP SRRM2 SRSF10 SS18 SSBP1 SSBP4 SSH2 STAM STAMBP STIM1 STX3 SYNE3 SYNRG SYP SYT7 TAB1 TACC2 TACC3 TADA2B TAF1B TAF3 TAGAP TANC2 TARS3 TBC1D23 TBC1D5 TBC1D9B TBX3 TCEAL4 TCF20 TCF7L2 TCFL5 TDRKH TECPR2 TENT5A TERF2 TGFBRAP1 THNSL1 THRA TKT TLR6 TM4SF4 TMCC1 TMCO4 TMEM177 TMEM70 TMUB2 TNFRSF10B TNIP1 TNKS TNS1 TOB1 TOMM7 TOP1 TOP3A TOR1A TOR3A TP53 TPM1 TPM2 TPP1 TPR TPT1 TRAIP TRANK1 TRIM4 TRIT1 TRMT2A TRPV4 TRRAP TSHZ1 TSLIG3A TTBK2 TTC3 TTLL4 TUBA1B UBE2L6 UBE2Q1 UBE4A UBN1 UBR3 UNC5D URB2 USP36 USP42 USP9X VCAN VCP VCPIP1 VIRMA VPS13C VPS13D VPS18 VPS26B VTI1B WAPL WARS2 WASF2 WASHC1 WASHC2C WDFY1 WNK1 XPC XRCC4 XRCC5 YIPF6 YTHDF1 YTHDF3 YWHAB YWHAE ZBED4 ZBED8L ZBTB12 ZBTB14 ZBTB21 ZBTB33 ZBTB38 ZBTB40 ZBTB43 ZBTB44 ZBTB6 ZBTB7B ZC3H7A ZC3H7B ZC3HAV1 ZCCHC8 ZDHHC14 ZDHHC23 ZFP37 ZFP64 ZFP69B ZFX ZKSCAN4 ZKSCAN8 ZNF12 ZNF142 ZNF160 ZNF212 ZNF226 ZNF24 ZNF264 ZNF276 ZNF28 ZNF281 ZNF282 ZNF318 ZNF32 ZNF34 ZNF347 ZNF384 ZNF445 ZNF468 ZNF493 ZNF503 ZNF518A ZNF521 ZNF529 ZNF551 ZNF564 ZNF586 ZNF638 ZNF678 ZNF721 ZNF766 ZNF778 ZNF791 ZNF800 ZNF839 ZNF883 ZNG1A ZSCAN20 ZSCAN30 ZSCAN31 ZSCAN32 ZSWIM9 ZZEF1
